Paper: PMC2211488
Source: Rummagene, which extracts columns of genes from supplementary tables. Genes are given as human symbols even where the study used another organism, and not in the table's order.

Column: 1471-213X-7-125.nxml--gene_transcript_variant
Caption: blot (i.e. Southern blot of full length cDNA) were carried out as previously described [**2**]  primers sequencesluciferase18SACTBMATERNALP9ZAR1MELKBCAR4 (v1+v2)BCAR4 (v1)RNF18STELLA (v1)STELLA (v2)CCNB1CDC2PRDX1PRDX2ID2ID3AURKA
Genes (12): ACTB, AURKA, CCNB1, ID2, ID3, MELK, NLRP5, NLRP9, PRDX1, PRDX2, TRIM49, ZAR1
